Paper: PMC5428759
Source: Rummagene, which extracts columns of genes from supplementary tables. Genes are given as human symbols even where the study used another organism, and not in the table's order.

Column: mmr-15-05-2423.nxml--Gene
Caption: for 15 sec and 60°C for 15 sec. The primers used are presented in **Table I**  Primer sequences used for polymerase chain reaction analysisSOSTβ-cateninLRP5LRP6RUNX-2MMP-13ADAMTS-4ADAMTS-5COL2A1β-actin
Genes (6): LRP6, COL2A1, SOST, LRP5, ADAMTS5, MMP13
